Paper: PMC12238367
Source: Rummagene, which extracts columns of genes from supplementary tables. Genes are given as human symbols even where the study used another organism, and not in the table's order.

Column: 41416_2025_2985_MOESM2_ESM.xlsx-Supplementary_Table_S2-Unnamed_1
Genes (90): PTEN, NOTCH1, CDKN1B, GRM3, U2AF1, ARID1A, EP300, GNAS, FLT3, MTOR, FGFR3, CUL3, ERRFI1, EZH2, SDHA, PIK3R1, NTRK1, TEK, PBRM1, MUTYH, AKT1, RAD21, PRKN, PIK3CB, MRE11, ROS1, SETD2, TET2, NBN, CXCR4, IDH1, MAP3K1, ATR, KEAP1, ALK, EPHB1, CHEK2, FH, TERT, MSH2, MAPK1, CREBBP, BAP1, NOTCH2, FBXW7, NF1, TNFAIP3, BRD4, PIK3CA, KDM5C, KDM6A, CDKN2A, CRKL, DNMT3A, SPEN, ATM, NFE2L2, JAK2, CDKN2B, TBX3, AKT2, NOTCH3, MPL, MSH3, SF3B1, TSC1, RAD51, CARD11, KEL, ABL1, ACVR1B, STK11, ASXL1, FANCG, TP53, MTAP, APC, RAD54L, MCL1, BCORL1, TSC2, KRAS, MDM4, VHL, BCOR, BRCA1, NRAS, NF2, CBL, BRAF
